Paper: PMC7288517
Source: Rummagene, which extracts columns of genes from supplementary tables. Genes are given as human symbols even where the study used another organism, and not in the table's order.

Column: 13040_2020_Article_215.nxml--Gene
Caption: by their betweennesses (in descending order) along with the permutation p-values (shown in Table **4**)  The top 10 genes with the top betweenness in the aging acceleration networkBCL6ARPC5LAPBB1IPASNSBTN2A1CFLARANK3CD2APABHD3CASP2
Genes (10): ABHD3 BCL6 ARPC5L ANK3 CASP2 CFLAR APBB1IP CD2AP ASNS BTN2A1
